Paper: PMC5790004
Source: Rummagene, which extracts columns of genes from supplementary tables. Genes are given as human symbols even where the study used another organism, and not in the table's order.

Column: 41598_2017_17919_MOESM15_ESM.xlsx-Supplementary_Table_15-Supplementary_Table_14_Correlations_between_gene_expression_Q_0_05_and_DNA_methylation_Q_11
Caption: Next, we performed Spearman correlation analyses (Supplementary Table **14**)  Supplementary Table 14
Genes (1367): A4GALT AACS ABCA6 ABCE1 ABCG1 ABI3 ABL1 ABLIM1 ABR ABTB2 ABTB3 ACACA ACADVL ACAP1 ACAT2 ACIN1 ACKR1 ACLY ACOX2 ACSL3 ACSS2 ACTA2 ADAM19 ADAM8 ADAMTS9 ADGRE2 ADGRG1 ADH1C ADHFE1 ADIPOR2 ADORA1 ADPRHL1 ADRA1B ADSL AGGF1 AGPAT4 AGTR1 AHR AIG1 AKAP11 AKAP12 AKAP13 AKAP8 ALAD ALAS1 ALDH1A2 ALDH1A3 ALDH3A2 ALDH7A1 ALG13 ALG3 ALOX5AP ALPK1 ALPL ALX1 AMD1 ANGPT1 ANK2 ANKAR ANKRD37 ANKRD50 ANO6 ANXA11 AP1AR AP3B1 AP3M2 APOBEC3A APOL3 APOLD1 ARC ARHGAP12 ARHGAP20 ARHGAP9 ARHGEF3 ARID1A ARID3A ARID4B ARID5A ARID5B ARIH1 ARL1 ARL4A ARL5A ARMC5 ARMC7 ARPC1A ARRB1 ASAP2 ASB13 ASS1 ATF3 ATF4 ATG101 ATL2 ATOH8 ATP1A1 ATP2A2 ATP2B4 ATP6V1B1 ATXN7L3B AVPI1 AXIN2 AZIN1 B3GALT4 B3GNT5 B3GNT6 B4GALT5 BAIAP2 BANP BARD1 BATF3 BCL2L1 BCL3 BCL6 BCL7C BCL9 BDKRB2 BEND5 BEND7 BHLHE40 BIRC3 BLTP3A BLVRA BMP2K BMP4 BOLA1 BRAT1 BRD2 BRD3 BRD8 BRF2 BSCL2 BSDC1 BTBD7 BTD BTG1 BTG2 BTN2A1 BYSL C14orf180 C14orf93 C17orf67 C1orf21 C1orf35 C1orf52 C2CD4B C2orf68 C3orf52 C5AR1 C5orf15 C6orf136 C8orf34 CA13 CACYBP CADM1 CAMK1 CAMK1D CAMK2G CARD16 CARHSP1 CASKIN2 CBLL1 CBR4 CBX1 CCDC106 CCDC121 CCDC50 CCDC66 CCDC85C CCL16 CCL2 CCL4L1 CCL8 CCN1 CCN2 CCNK CCNL1 CCNT1 CCR1 CCRL2 CD37 CD44 CD48 CD53 CD55 CD59 CD6 CD69 CD74 CD83 CD86 CD8A CD93 CD99L2 CDC14A CDC14B CDC16 CDC34 CDC42EP3 CDC7 CDIP1 CDK12 CDK17 CDK2 CDKN1A CDKN1C CDR2 CEACAM1 CENPB CEP44 CES2 CFAP20 CGGBP1 CH25H CHIC2 CHMP1B CHORDC1 CHRNB1 CHST15 CHST2 CHSY1 CHSY3 CIART CIDEA CIDEC CIPC CITED2 CLBA1 CLCF1 CLDN5 CLDND1 CLEC16A CLEC1A CLK1 CLOCK CLPX CMTM2 CMTM6 CMTM7 CNKSR3 CNOT6L COG4 COL1A1 COL4A2 COPE COQ8A CORO1A CPB1 CPNE3 CRAMP1 CREB5 CRIM1 CRISPLD2 CRLF3 CROCC CRTAP CRTC3 CRY1 CRYZL1 CSF3 CSF3R CSGALNACT2 CSNK1D CSNK1E CSRNP1 CSRNP2 CSTF3 CTBP2 CTNNA1 CTPS2 CTSL CTSS CTTNBP2NL CUEDC2 CX3CL1 CXCL1 CXCL16 CXCL2 CXCR2 CXCR4 CYC1 CYFIP2 CYP1B1 CYP3A5 CYP4F3 CYRIA CYTH1 CYTH2 CYTIP DAAM1 DAAM2 DACH1 DACT1 DAPK2 DCP1B DCUN1D3 DCUN1D4 DDX17 DDX5 DEDD DEF8 DFFA DGCR6 DGKA DGKD DHFR2 DHRS1 DHRS12 DHX15 DHX32 DHX36 DHX40 DIAPH1 DIO2 DIP2B DIXDC1 DKC1 DKK1 DLL1 DMRT3 DNAH17 DNAJA1 DNAJA4 DNAJC17 DNM3 DNTTIP2 DOCK10 DOCK7 DPEP2 DTX1 DUS2 DUS4L DUSP1 DUSP10 DUSP14 DUSP2 DUSP5 DUT DYNC2H1 EAF1 EBF1 EBF2 EBPL ECHS1 EED EEF1D EEPD1 EFCAB3 EFNA1 EFNB2 EGLN1 EGR1 EGR2 EGR3 EHMT2 EID3 EIF1B EIF2AK3 EIF4A1 ELL ELMO1 ELOVL6 EMILIN2 EML4 EMP1 EMX2 EPB41L4B EPHA2 EPHB2 EPHB4 EPOP EPSTI1 ERCC5 ERF ERI1 ERMARD ERN1 ERRFI1 ETNK1 ETS2 ETV3 EVA1C EVI2A EXT1 EZR F2RL3 F3 FAAP20 FAM110D FAM117B FAM133B FAM13A FAM180A FAM20B FAM217B FAM219B FAM234B FAM43A FAM53C FAM91A1 FAS FASTKD5 FAXDC2 FBXO17 FBXO31 FBXO32 FBXO38 FCGR3B FCN1 FEM1B FERMT3 FGD3 FGF18 FGF2 FGFR1OP2 FGL2 FGR FHIP2A FHL1 FHL2 FILIP1L FMO2 FNDC3B FNDC4 FOSB FOSL2 FOXC1 FOXD2 FOXO4 FOXS1 FPR1 FRMD4A FRMD6 FRMD8 FUT1 FXYD1 FYB1 FYTTD1 FZD2 GAB2 GABPB1 GADD45A GALK2 GAMT GARRE1 GATB GBA1 GBP1 GCH1 GDF15 GEM GFOD1 GFPT2 GIMAP1 GIMAP2 GIMAP4 GIMAP7 GIMAP8 GJA1 GJA4 GK GLIPR1 GLIS3 GLRX GLYAT GMPR2 GNA15 GNAI3 GNL3 GPAM GPATCH4 GPBP1L1 GPD1L GPD2 GPER1 GPI GPR137 GPR37 GPR4 GPR65 GPRC5C GPS1 GPSM3 GPT GPT2 GPX8 GRAMD1A GRAMD4 GRPEL1 GRTP1 GSK3B GSPT1 GSTM4 GTPBP4 HAS2 HBEGF HCAR1 HCAR3 HCK HCLS1 HDAC4 HEATR5A HEATR5B HECTD2 HECTD3 HEG1 HELZ HELZ2 HERPUD1 HES6 HEY2 HGD HIC2 HIP1R HIRIP3 HIVEP1 HLX HMGA1 HMGCR HMOX1 HNRNPAB HNRNPF HOXA10 HOXA2 HOXA3 HOXA9 HOXB2 HOXB5 HOXB8 HOXC4 HOXC6 HOXC8 HOXC9 HOXD1 HOXD3 HP HPCAL1 HSD17B12 HSD17B8 HSP90AA1 HSPA1A HSPA1B HSPB2 HSPB8 HSPBAP1 HSPD1 ICAM1 ICAM2 ICOS ID4 IER3 IER5 IFFO2 IFRD1 IGSF6 IL11RA IL18R1 IL1B IL1R1 IL1R2 IL1RN IL33R IL7R INHBB INPP5K INTS10 INTS6 INTS7 IRAG2 IRAK3 IRF2BP2 IRF7 IRF8 IRF9 IRS1 IRX6 ISCA1 ISG20L2 ISM1 ITGAX ITIH5 ITK ITPKB ITPR1 ITPRIP JADE2 JAML JARID2 JMJD1C JMJD6 JOSD1 JUN JUND KATNAL1 KBTBD4 KCNIP2 KCNJ2 KCTD21 KDM6B KIAA0040 KIF1B KIF22 KIF7 KITLG KLF10 KLF15 KLF2 KLF6 KLHDC2 KLHDC9 KLHL18 KLHL24 KLHL6 KLHL8 KMT2A KMT2E KTI12 KYNU L3MBTL4 LAMTOR2 LAPTM5 LARP1B LBP LCAT LCP2 LDAF1 LDHA LDLR LDLRAD3 LEF1 LEO1 LETMD1 LGALS3BP LHFPL2 LIAS LIAT1 LILRA2 LILRA6 LILRB2 LILRB3 LIMA1 LITAF LMO3 LNX1 LONRF1 LONRF3 LOXL4 LPCAT3 LPIN1 LPIN2 LRATD2 LRCH4 LRFN4 LRG1 LRP8 LRRC20 LRRC32 LRRC34 LRRC42 LRRC4C LRRC8C LRRN3 LST1 LTN1 LUZP1 LYAR LYN LYSMD4 LZTR1 MAF MAF1 MAFF MAFG MAGED1 MAK16 MALL MAN2B2 MAP2K3 MAP3K8 MAPK1 MAPK1IP1L MARCKSL1 MARS2 MAST4 MAT2A MB21D2 MCCC1 MCM7 MCTP1 MECR MEDAG MEF2A MEF2D MEOX1 MFAP3 MFSD6 MGA MGAT3 MID1IP1 MIDEAS MIDN MIPEP MIPOL1 MIS18BP1 MLKL MLLT11 MMP25 MMP3 MMS19 MN1 MNS1 MOB3B MPP3 MPPE1 MPRIP MPST MRI1 MRPL21 MRPL41 MRPL43 MRPS18B MRPS21 MRPS34 MRPS6 MS4A2 MSC MSH5 MSMO1 MSR1 MSRB3 MT1M MT2A MTA3 MTHFD1L MTHFD2 MTIF2 MTMR14 MTRF1L MTRFR MTUS1 MUC1 MVD MX1 MXD4 MYADM MYC MYL5 MYO16 MYO1F NAAA NABP1 NAV1 NAV2 NCF4 NCOA5 NCOA7 NDEL1 NDRG2 NDUFA6 NDUFS7 NEDD4L NEDD9 NEK3 NEU1 NEURL2 NFATC1 NFE2 NFE2L2 NFIL3 NFKB1 NFKB2 NFKBIA NFKBID NFX1 NHERF1 NHLRC2 NIBAN2 NKD2 NKX3-1 NLRC5 NLRP12 NMNAT3 NNMT NOCT NOD2 NOL11 NOL3 NOLC1 NOP58 NOS3 NPC1 NPEPL1 NPTX2 NR2C2 NR4A2 NR4A3 NSMCE4A NSUN5 NT5C NT5C2 NT5DC3 NTHL1 NUDT18 NUDT6 NUMA1 NUMBL NUP133 NUP153 NUP50 NUP62 NUP98 NXT1 ODAD4 ODC1 OGA ORMDL3 OSBPL10 OSBPL1A OSCAR OSGIN1 OSM OSMR P2RY11 P4HA1 PADI4 PAG1 PALM PANX1 PANX2 PAPSS1 PARK7 PARL PARP16 PARVA PARVB PARVG PATJ PATL1 PBLD PCDH17 PCK1 PCK2 PCMTD2 PCNA PDE12 PDE4B PDE4D PDE7B PDGFRA PDK2 PDK4 PDLIM1 PDLIM5 PDZD8 PELI2 PER2 PFDN6 PFKFB3 PFKFB4 PGM1 PGS1 PHACTR1 PHETA2 PHF11 PHF12 PHF13 PHF20L1 PIGC PIK3IP1 PIK3R1 PIK3R3 PILRA PIR PKP4 PLAGL2 PLAU PLAUR PLCG2 PLEKHA6 PLEKHF1 PLEKHG1 PLEKHG2 PLEKHG6 PLEKHH1 PLEKHH2 PLEKHH3 PLEKHO1 PLEKHO2 PLIN2 PLK2 PLXNB1 PLXNB2 PNISR PNKD PNRC2 POC5 POLR1E POLR2A POLR2G POU2F1 PPARG PPDPF PPIE PPIG PPP1R10 PPP1R12A PPP1R15B PPP1R16B PPP1R18 PPP2CA PPP4R4 PPTC7 PRAG1 PRDM1 PRICKLE1 PRKCB PRKCD PRKCH PROK2 PRR16 PRR5 PRUNE2 PRXL2C PSPC1 PTAFR PTGER2 PTGER4 PTGES2 PTGR3 PTGS2 PTPN22 PTPRD PTPRE PUM1 PUS1 PUS7 PWWP2B PXMP2 PXMP4 PXN PYGB R3HDM1 R3HDM4 RAB27A RAB3GAP2 RANBP6 RAP1A RAPGEF5 RARA RASIP1 RASL12 RASSF2 RASSF5 RBBP6 RBM12 RBM14 RBM23 RBM24 RBM33 RBM47 RBM5 RBPMS RBSN RCAN1 RCCD1 RCL1 REL RER1 RERE RFTN2 RFX2 RFXANK RGCC RGN RGS16 RGS2 RGS3 RHEX RHOG RHOJ RHOU RIF1 RIMKLB RIOK1 RIOX1 RIPOR1 RIPOR2 RITA1 RNASE4 RND3 RNF122 RNF135 RNF144A RNF149 RNF19A RNF217 RNF24 ROMO1 RPIA RPRD2 RPS19BP1 RRP12 RRP15 RRP8 RRS1 RTKN RUBCNL RUNDC3B RUNX1 RUNX1T1 RUNX3 RUSC2 RUSF1 RWDD3 RYBP S100A13 S100A8 S100A9 S100P S100PBP S1PR1 S1PR3 SAC3D1 SAFB2 SALL2 SBNO2 SCHIP1 SCO2 SDC4 SDE2 SDS SEC14L1 SEC22C SEL1L3 SELE SEMA3B SEMA3F SEMA4A SEMA4C SEMA6B SEMA6C SENP5 SEPTIN4 SEPTIN9 SERPINA1 SERPINB1 SERPINB2 SERPINB8 SERPINE1 SERPINF1 SERTAD1 SERTAD2 SERTAD4 SFPQ SGCE SGK1 SH2B3 SH3RF3 SH3TC1 SHARPIN SHB SHE SHPK SIK2 SINHCAF SIPA1 SIPA1L2 SIRT4 SIX1 SIX5 SKIDA1 SLA SLC11A1 SLC16A3 SLC16A5 SLC19A3 SLC20A1 SLC20A2 SLC22A4 SLC25A24 SLC25A25 SLC25A38 SLC27A1 SLC2A5 SLC2A6 SLC35E3 SLC35G2 SLC38A1 SLC38A2 SLC3A2 SLC4A7 SLC50A1 SLC71A1 SLC7A1 SLC7A5 SLC9B2 SLCO4A1 SLF2 SLFN11 SLX9 SMAD6 SMAD9 SMC3 SMIM13 SMYD2 SNAPC4 SNAPIN SNCA SNIP1 SNRNP200 SNRNP35 SNRPA SNX1 SNX21 SOCS2 SOCS3 SOD2 SORL1 SOWAHC SOX13 SOX17 SOX7 SPACA6 SPATA2L SPHK1 SPI1 SPRED1 SPRTN SPRY1 SPRY2 SPRY4 SPTBN1 SQLE SRFBP1 SRGN SRSF1 SRSF7 SRXN1 SSH3 STAMBPL1 STARD13 STARD8 STC2 STIM2 STING1 STK17B STK38L STN1 STOML1 STX11 STX8 STXBP2 SUCLG1 SULT1A2 SUSD6 SWAP70 SYN2 TAB1 TACC3 TACSTD2 TADA3 TAGLN TAMALIN TAOK2 TAP1 TAP2 TARDBP TARS1 TASOR TATDN3 TBC1D2 TBC1D22B TBC1D24 TBCB TBCCD1 TBL1XR1 TBX15 TBX2 TCEA3 TCEANC2 TCF20 TCFL5 TCIM TDG TEAD4 TEDC1 TEF TENM4 TENT5C TGFB3 TGIF1 TGM2 THBS1 THOP1 THRA THYN1 TIPARP TIPE1 TK2 TLE5 TLNRD1 TLR4 TLR5 TM4SF1 TMCC3 TMED5 TMEM100 TMEM134 TMEM139 TMEM140 TMEM143 TMEM154 TMEM158 TMEM160 TMEM204 TMEM259 TMEM42 TMEM80 TMEM88 TNFAIP3 TNFAIP6 TNFAIP8 TNFRSF10A TNFRSF1B TNFRSF4 TNFRSF6B TNFSF10 TNFSF14 TOB1 TOR4A TPK1 TPM4 TPPP3 TPRG1L TPST1 TPST2 TRA2B TRAF5 TRAK1 TRAM2 TRARG1 TREM1 TRIB1 TRIM22 TRIM33 TRIM66 TRMO TRMT10C TRPM2 TRPT1 TSC22D1 TSC22D2 TSGA10 TSHZ2 TSKU TSPAN15 TSPAN32 TTC12 TTC23 TTYH2 TTYH3 TUBB TUBG1 TUBG2 TUFT1 TUT1 TXLNA TXNIP UACA UBASH3B UBE2A UBP1 UBQLN1 UBR1 UGCG ULK1 UNG UPP1 UQCR10 USP13 USP21 USP24 USP36 USP42 USP46 USP47 UTP15 VAPA VCAM1 VCAN VCL VCPKMT VGLL4 VHL VMP1 VNN2 VOPP1 VPS26B VPS37B VPS37C VPS37D VSIR WAS WDR1 WDR20 WDR27 WDR33 WDR35 WDR48 WDR59 WDR81 WIPF1 WTAP WWTR1 XYLT1 XYLT2 YAF2 YPEL2 YTHDF3 ZBP1 ZBTB14 ZBTB16 ZBTB22 ZBTB44 ZBTB49 ZC3H12A ZC3HAV1 ZCWPW1 ZDHHC4 ZFAND2B ZFP14 ZFP36L2 ZFP90 ZFPM1 ZFPM2 ZFTRAF1 ZMIZ1 ZMYM1 ZMYND12 ZMYND8 ZNF140 ZNF142 ZNF205 ZNF217 ZNF232 ZNF282 ZNF34 ZNF366 ZNF423 ZNF500 ZNF503 ZNF514 ZNF526 ZNF644 ZNF658 ZNF662 ZNF688 ZNF69 ZNF7 ZNF704 ZNF763 ZNF775 ZNF785 ZNF800 ZNF839 ZNHIT1 ZSWIM4
